Paper: PMC8527825
Source: Rummagene, which extracts columns of genes from supplementary tables. Genes are given as human symbols even where the study used another organism, and not in the table's order.

Column: ol-22-06-13084.nxml--Gene_symbol
Caption: levels of 46 genes were associated with OS and could represent potential prognostic factors (**Table IV**)  Univariate factor regression analysisHPDLSRXN1C10orf105FAM124BP2RY1MPOHSPA1BMPV17LIFI30FFAR2HOXA10HOXA5KCNJ2S100A9S100A12CPA3NOGKRT1ZBED2SLC45A3SPIN4TAS2R4ZNF253LOXL4TAS2R5SRSF12ZNF750ACER2ZNF878MT-ND4LZNF891SLC26A2POU5F2ZBTB12DNAJB7SPTY2D1AS1TAS2R14SPDYE1SPDYE3KLHL11ZNF805YY2AQP11EBLN2
Genes (43): POU5F2, CPA3, KLHL11, HPDL, C10orf105, TAS2R14, KRT1, S100A12, DNAJB7, TAS2R5, TAS2R4, SPDYE1, ZBED2, YY2, SPDYE3, FAM124B, HSPA1B, SPIN4, LOXL4, IFI30, SLC26A2, ZBTB12, FFAR2, ZNF253, P2RY1, MPV17L, MT-ND4L, ZNF878, ZNF750, SRSF12, HOXA10, ZNF805, HOXA5, KCNJ2, MPO, ZNF891, SRXN1, S100A9, EBLN2, ACER2, AQP11, NOG, SLC45A3
